Paper: PMC10173467
Source: Rummagene, which extracts columns of genes from supplementary tables. Genes are given as human symbols even where the study used another organism, and not in the table's order.

Column: CPPS-23-791.nxml--Unnamed_0
Caption: **5**  The co-expressed genes of TUBB4A commonly appeared in UALCAN database and GEPIA databaseCLPTM1CA14NDUFA3FOXRED2ZNF341SOX10SSNA1MED25APOA1BPSLC27A4SHARPINPTPN23VEGFBTIMM13SPNS1DPP7TECRPELP1TRAPPC1NDUFA11TMEM161AZNF787MED24AK1MRPL55MRPL41PIGQKLHL35CHMP6VPS28SCAF1IPO13PSENENPHYHD1FN3KGDF1DGCR6SNTA1TSPAN10ZNF296CUTATMEM147CLPPALG3CCDC61SF3A2
Genes (47): ADISSP, AGPAT2, ALKBH7, ATP5F1D, ATP6V0C, BBC3, BLOC1S3, C19orf25, CHADL, CLCN7, CLN6, DEXI, DIPK1B, EEFSEC, ENDOG, FLYWCH1, G6PC3, GMPR, GPR143, GYS1, HACL2, HIGD2A, HSD17B14, LIMS2, MAP1S, MAP2K2, MRPL2, NCKAP5L, NDUFB7, NDUFS7, NUP214, PCIF1, PCYT2, PEMT, PIK3R2, PLEKHG3, PPFIA3, PTRH1, REEP6, SLC25A1, SLC25A23, TBL3, TFAP2A, TPRN, VAT1, ZBTB45, ZC3H3

Column: CPPS-23-791.nxml--Unnamed_3
Genes (46): AK1, ALG3, CA14, CCDC61, CHMP6, CLPP, CLPTM1, CUTA, DGCR6, DPP7, FN3K, FOXRED2, GDF1, IPO13, KLHL35, MED24, MED25, MRPL41, MRPL55, NAXE, NDUFA11, NDUFA3, PELP1, PHYHD1, PIGQ, PSENEN, PTPN23, SCAF1, SF3A2, SHARPIN, SLC27A4, SNTA1, SOX10, SPNS1, SSNA1, TECR, TIMM13, TMEM147, TMEM161A, TRAPPC1, TSPAN10, VEGFB, VPS28, ZNF296, ZNF341, ZNF787
